Gene lists read by software from the paper's tables and supplementary files (Rummagene). Names were converted to human gene symbols, whatever the organism studied; row order is not kept.

Genes (16): ARID1A BRAF CTNNB1 ESR1 FBXW7 FGFR2 IDH1 IDH2 KRAS MET NOTCH2 PIK3CA PTCH1 SMAD4 SRC TP53
Column: 12072_2020_Article_10020.nxml--Mutations
Caption: 30 patients: The predominant mutations were KRAS (n = 8), TP53 (n = 7), IDH**2**  Genomic profile of the BTC patientsKRASTP53IDH2IDH1BRAFARID1ACTNNB1ESR1FBXW7FGFR2METNOTCH2PIK3CAPTCH1SMAD4SRC

Paper: PMC7136181
